Source: Rummagene, which extracts columns of genes from supplementary tables. Genes are given as human symbols even where the study used another organism, and not in the table's order.

Genes (22): STAG2 WT1 SMC3 DNMT3A KIT SRSF2 TET2 SF3B1 KMT2A RAD21 PTPN11 KRAS TP53 NPM1 NRAS GATA2 U2AF1 SMC1A ASXL1 EZH2 CEBPA PHF6
Column: CMJ-128-2395.nxml--Gene_names
Caption: been found, and we now have a list of recurrently mutated genes in IR-AML [**Table 1**]  Recurrently mutated genes in IR-AMLFLT3-ITDFLT3-TKDKITNRASKRASPTPN11NPM1CEBPARUXN1GATA2DNMT3AIDH1/2TET2ASXL1MLLEZH2TP53WT1PHF6SF3B1SRSF2U2AF1RAD21SMC1ASMC3STAG2

Paper: PMC4733808
